Source: Rummagene, which extracts columns of genes from supplementary tables. Genes are given as human symbols even where the study used another organism, and not in the table's order.

Genes (283): ABCA12, ABCB11, ABCB4, ABCG4, ACSM1, ACSS3, ACTC1, ACVR1C, ADAD2, ADAMTS17, ADGRB3, ADGRE1, ADGRG5, ADM5, ADRA2A, AGMO, AGR2, ANGPTL5, ANKRD1, ANO4, ANOS1, APOBEC1, APOH, APOL6, AQP4, AQP9, ARG1, ARL14EPL, ARX, ASB12, ASGR1, ATP12A, ATP2B2, AZIN2, B4GALNT2, BAIAP2L2, BCL2L15, BEST1, BRINP1, C1QL3, C4BPA, CACNA1E, CAMK1G, CAPN3, CARMIL2, CCDC136, CCKAR, CCL26, CCN2, CCN6, CCR3, CD69, CD7, CD79B, CD8A, CDH26, CDK8, CDKL4, CDSN, CFAP43, CFAP53, CFAP54, CFB, CFTR, CHAC1, CHI3L1, CHRNA9, CLCA1, CLCA4, CLCN4, CLDN19, CLEC4F, CLNK, CLVS2, CNMD, COL2A1, CP, CR2, CRLF2, CRYBB1, CSF3R, CSN3, CXCL13, CXCR1, CXCR2, DAB1, DMRT2, DNASE1L2, DSG1, DST, DUSP5, EGR1, EGR3, EPYC, ERICH3, ETNPPL, F9, FAM124A, FAM181A, FANK1, FBXO15, FCER1G, FCMR, FER1L6, FETUB, FGFR4, FGG, FKBP6, FLNC, FMO3, FOXG1, FRZB, G0S2, GALNT13, GARIN1A, GARIN5B, GAS2L2, GDF15, GJB6, GPT, GPX2, GRIA1, GUCA2A, HAS1, HDC, HES7, HGFAC, HHIP, HHLA2, HNF1A, HOXA9, HRH4, HS3ST2, HSD17B14, HSPA6, HTR1B, IFRD1, IGFBP1, IL19, IL1B, IL33R, INHBA, KCNH3, KCNIP1, KCNJ12, KCNJ4, KCNK2, KLHDC9, KLHL11, KLK14, KLK7, KLRF2, KRT20, KRT4, KRT79, LIPK, LMNTD2, LOXHD1, LRAT, LRRC4B, LRRC66, LSAMP, LY6D, LY6G5B, LYPD8, MAP1LC3C, MAP7D2, MAPK4, MICAL2, MMP12, MS4A1, MUC13, MUC15, MYL2, NALF1, NEURL3, NFE2, NPB, NR1H4, NR4A1, NTS, OLR1, OOEP, ORM1, OSM, OTOR, PDE10A, PDE11A, PHYHIP, PIGR, PIK3C2G, PITX2, PLB1, PNLDC1, PON3, PPP1R3A, PRAM1, PROKR1, PROZ, PRPH2, PRSS2, PRSS37, PTCHD1, PTX3, PVRIG, REG4, RGS5, RIMS1, RNF144B, RNF183, RNF34, SALL4, SAMD14, SBSN, SCN4A, SCNN1D, SDS, SDSL, SELL, SERPINB12, SERPINE1, SEZ6L, SFTPC, SH2D1A, SHISA2, SIX1, SLC11A1, SLC13A5, SLC26A9, SLC44A4, SLC5A8, SLC7A3, SLC7A4, SLC9A5, SMCO3, SNX31, SPDYA, SPINK4, ST6GAL2, STEAP1, STK32B, STOML3, STRA6, STS, SUSD5, SYPL2, SYT13, SYT4, TAFA1, TAFA4, TBXAS1, TCAP, TCP11X2, TEX11, TF, TFF2, TFF3, TLL2, TMC4, TMEM200A, TMEM82, TNC, TNFRSF11B, TNNI3, TOX3, TRAM1L1, TREM1, TRIM14, TRPM5, TSHB, TTN, VAMP5, VWA3B, WFIKKN2, WNT4, WNT5B, WNT9B, XIRP1, YY2, ZFHX4, ZNF713, ZPBP2, ZSCAN31
Column: Data_Sheet_2.xlsx-S-VS-A-Unnamed_8

Genes (570): ABCA12, ABCA13, ABCG1, ABHD1, ABHD11, ACAN, ACE2, ACOT8, ACRBP, ACSL6, ACSM1, ACTC1, ADAD2, ADAMDEC1, ADAMTS8, ADGRA1, ADGRF1, ADM2, ADORA1, ADRA2A, ADTRP, AGMAT, AIPL1, AK5, AK8, ALDH1A2, ALDOB, ALOX12B, AMH, ANGPTL5, ANGPTL7, ANKRD24, ANKRD33B, ANKRD35, ANKRD45, ANOS1, APBA2, APOBEC1, APOL6, AQP8, ARG1, ARMC12, ARPP21, ARRDC2, ARX, ASAH2, ASB10, ASB18, ASNS, ASPHD1, ASPHD2, ASXL3, ATP12A, ATP13A5, ATP2B2, ATP6V0E2, AVPR1A, AXDND1, AZIN2, BAMBI, BCL2L15, BCO1, BDH1, BEST2, BICDL1, BLK, BMP3, BPIFB6, C4BPA, CA3, CACNA1E, CACNA1S, CAPN11, CAPN3, CASQ1, CASR, CATSPERZ, CCDC136, CCDC141, CCDC159, CCDC89, CCER2, CCK, CCKAR, CCN2, CD27, CDH12, CDH26, CDHR2, CDHR4, CDK15, CDKL4, CEACAM20, CELF5, CERS3, CFAP210, CFAP61, CFAP65, CFAP99, CFB, CFTR, CHAC1, CHI3L2, CHRNA9, CIMAP1A, CIMIP2B, CLCA1, CLCN1, CLCN4, CLDN19, CLDN23, CLEC4F, CMBL, CNFN, CNKSR2, CNR2, CNTN3, CNTNAP2, COL10A1, COL28A1, COL4A4, COL9A1, COLEC10, CPNE4, CPXM1, CRACR2A, CREB3L3, CRNN, CRYAB, CSMD3, CSN3, CST6, CTSK, CTSW, CTXN3, CXCL13, CXCL14, CXCL17, DDX25, DGKI, DHRS7C, DISP2, DKKL1, DLGAP1, DLK2, DLX3, DMBT1, DMKN, DMRT2, DNAAF19, DNAAF3, DNAH1, DND1, DOC2A, DPP6, DRC1, DRC2, DSG1, DUOXA1, EBI3, EFCAB6, ELAPOR1, ELOVL7, ELP6, EMB, EPHB6, EPOR, ESM1, ETNPPL, F2RL3, F9, FAM131C, FAM180A, FAM180B, FAM25A, FAM3B, FBN3, FBP1, FBXO15, FCGBP, FCN1, FETUB, FGF18, FGF21, FGG, FKBP5, FKBP6, FLNC, FLRT1, FMO1, FMO2, FOSL1, FOXN1, FRMD5, FUT1, FXYD7, GABRA5, GADL1, GALNT15, GALNT6, GALNT8, GCA, GDF10, GJA10, GJB3, GJB6, GJC3, GLUL, GNG3, GNLY, GPC5, GPNMB, GPR162, GPR20, GPR68, GPR75, GPR82, GPX2, GREB1L, GRIA4, GRIFIN, GRIN3B, GRM2, GRM7, GSTA3, GUCA2A, HAPLN3, HAS1, HCN1, HCN2, HCN4, HECW1, HERC6, HES7, HHLA2, HK3, HMGCS2, HNF1A, HOXA10, HOXA2, HOXA9, HOXD1, HPDL, HS3ST2, HS3ST5, HSD11B2, HSD17B14, HSPB3, HSPB7, HTR1B, HTR2B, IDNK, IGSF11, IGSF9B, IKZF2, IL12RB2, IL26, IL32, IL36B, ILDR1, ISG20, ITGA5, ITGBL1, IZUMO1, KCNC2, KCNH4, KCNK9, KCNN4, KEL, KIF25, KLHDC7A, KLHL33, KLHL40, KLK10, KLK12, KLK13, KLK14, KLK9, KLRF2, KLRG2, KNG1, KPRP, KRT20, KRT3, KRT4, KRT7, KRT8, KRTDAP, LACTBL1, LANCL3, LCN2, LDHD, LGALS2, LGI1, LIPK, LIPN, LMNTD2, LONRF2, LOXHD1, LPO, LRFN2, LRP1B, LRP2, LRP8, LRRC14B, LRRC23, LRRC3B, LRRC4, LRRC66, LRRC73, LRRIQ1, LY6G5B, LYPD5, LYPD8, MADCAM1, MARCO, MASP1, MAT1A, MATCAP2, MCEE, MCF2, MDH1B, ME1, MEFV, MFSD2A, MGAT5B, MICAL2, MKRN2OS, MLPH, MLXIPL, MME, MMP12, MMP27, MMP9, MMRN1, MSH5, MT3, MTHFD1L, MUC1, MUC13, MUC15, MUC21, MUC4, MUC5B, MX2, MYBPC3, MYH15, MYO15A, MYO7A, MYOT, MYRFL, NALF2, NCCRP1, NCMAP, NETO2, NEXMIF, NHLH1, NLGN1, NMNAT2, NPAS3, NPB, NQO1, NR4A1, NRCAM, NRIP3, NTF4, NUDT13, NUPR1, NXPH1, OAS2, ODC1, OOEP, OPALIN, OPCML, OSBPL3, OTX1, P2RY12, PAQR7, PAX8, PBX4, PCNX2, PCSK1N, PDE11A, PDGFRL, PDK4, PDZK1IP1, PGAM2, PHOX2A, PI3, PIGR, PIH1D2, PIK3C2G, PKHD1, PLA2G3, PLA2G4E, PLAUR, PLCXD3, PLEKHB1, PLP1, PM20D1, PNLDC1, PNLIPRP3, PON3, POU4F1, PPIL6, PPM1H, PPM1J, PPM1N, PPP1R3A, PRELID2, PRKAG3, PRODH, PROZ, PRSS2, PRSS27, PRSS35, PRSS37, PRSS38, PSMB11, PTGDR2, PTX3, RAB33A, RAB37, RAB38, RAD9B, RASD1, RBM24, RBP7, RD3L, REG4, RELL2, REM2, RFX2, RGS13, RGS5, RGS7, RIIAD1, RNASE12, RNF175, RORB, RPTN, RSAD2, RTP4, RUNDC3B, S100A5, SATB2, SBSN, SCEL, SCIMP, SCIN, SCN11A, SCN3B, SCN4B, SCNN1G, SERPINB10, SERPINI1, SEZ6L, SFTPC, SH2D5, SHISA2, SLC13A4, SLC15A1, SLC16A14, SLC1A1, SLC1A7, SLC22A8, SLC26A3, SLC26A9, SLC28A1, SLC2A11, SLC30A10, SLC35G2, SLC38A8, SLC39A4, SLC43A2, SLC4A11, SLC4A4, SLC4A5, SLC51B, SLC5A2, SLC6A14, SLC6A15, SLC6A17, SLC6A20, SLC7A11, SLC7A14, SLC7A4, SLC7A5, SLC9C2, SLCO5A1, SLPI, SMCO3, SNX31, SPEM1, SPIN4, SPINK4, SSTR2, ST6GAL2, STAB2, STAG3, STAR, STK31, STK32B, STOML3, STPG1, STRA6, STRC, STS, SUSD5, SYT4, TAFA1, TCHH, TCN1, TCP11X2, TENM1, TFAP2C, TFCP2L1, TFF2, TFF3, THBS1, THBS4, THRSP, TLCD2, TMEM139, TMEM178B, TMEM229B, TMEM253, TMEM72, TMIGD2, TMPRSS2, TNNI3, TNP2, TRAM1L1, TREM2, TRIB3, TRIM40, TRIM55, TRMT2B, TRPA1, TRPC3, TRPV6, TSPAN1, TSSK3, TTC12, TTC36, TTN, UBASH3B, UGT2A1, UNC5C, UNC5CL, UPK1B, USH1C, USH1G, USP49, VAMP5, VILL, VWA2, WNT10B, WNT2B, WNT3, WNT4, WNT7A, XIRP1, YY2, ZAR1, ZFP42, ZMYND10, ZNF483, ZNF514, ZSCAN31
Column: Data_Sheet_2.xlsx-S-VS-CON-Unnamed_8

Genes (725): ABCA4, ABCB11, ABCB4, ABCG1, ABCG4, ABHD1, ACE2, ACOT8, ACSL6, ACSM1, ACSS3, ACTC1, ACTL10, ACVR1C, ADAMDEC1, ADAMTS20, ADGRA1, ADGRE1, ADGRF1, ADGRG5, ADGRV1, ADIPOQ, ADM5, ADORA1, ADRA1D, AGMAT, AGR2, AGT, AIPL1, AK8, AKAP4, ALK, ALOX12B, AMH, AMPD3, ANGPTL7, ANK1, ANKRD1, ANKRD24, ANKRD35, ANO3, APOBEC1, APOL6, AQP11, AQP4, AQP7, AQP9, AREG, ARHGAP36, ARID5A, ARL14EPL, ARL4C, ARMC12, ARRDC2, ASB10, ASB12, ASB18, ASB4, ASB9, ASGR1, ASMT, ASNS, ASXL3, ATCAY, ATF3, ATP13A5, ATP1B2, ATP2A1, ATP2B3, ATP6V0A4, ATP6V0D2, ATP6V0E2, AVPR2, AXDND1, B3GNT7, B3GNT8, B4GALNT2, BAIAP2L2, BAMBI, BCAN, BCO1, BDH1, BEST2, BGLAP, BLK, BMP3, BPIFB6, BRINP1, BST2, C1QL3, C1QL4, CA4, CACNG5, CACNG7, CALB1, CARMIL2, CASQ1, CATSPERB, CATSPERZ, CCDC141, CCDC159, CCDC160, CCDC40, CCK, CCKAR, CCL19, CCL26, CCN6, CCR4, CD177, CD2, CD3E, CD7, CD79A, CD79B, CD8A, CD96, CDH12, CDH26, CDH8, CDHR2, CDHR5, CDK15, CDK8, CDON, CDSN, CELSR3, CEP295NL, CERS3, CERS4, CFAP43, CFAP47, CFAP53, CFAP54, CHAC1, CHAT, CHI3L1, CHI3L2, CHL1, CHRM1, CIDEC, CILP2, CLCA4, CLCN4, CLDN17, CLDN23, CLEC4G, CLNK, CLSTN2, CMTM5, CNFN, CNKSR2, CNNM2, CNR1, CNTNAP2, COL2A1, COL9A1, COL9A3, COLEC10, COLEC11, COMP, COXFA4L2, CPLX1, CRACR2A, CREB3L3, CRLF1, CRNN, CRTAM, CRYBB1, CSF3R, CSMD3, CSN3, CSRP3, CST7, CTSW, CTXN3, CXCL13, CXCL14, CXCL17, CXCL8, CXCL9, CXCR1, CXCR5, DAB1, DCC, DDC, DGKI, DHH, DHRS7C, DKKL1, DLK1, DLK2, DLX3, DLX4, DMBT1, DMKN, DMRT2, DNAH10, DNAJB5, DNASE1L2, DPF1, DPP6, DRC11L, DRC12, DRC8, DRD5, DSG1, DST, DUSP5, DYRK3, EBI3, ECEL1, EFCAB6, EFNB3, EGR1, EGR3, EIF4EBP3, ELAPOR1, ELAPOR2, ELAVL3, ELOVL2, ELOVL7, EMB, EOMES, EPHA7, EPHB6, EPS8L1, EPYC, ERICH3, ESM1, ESPNL, ETNPPL, EYA2, EYA4, F2RL3, F5, FABP7, FAM124A, FAM177B, FAM180B, FAM25A, FAM3D, FANK1, FBXO16, FCAR, FCER1G, FCMR, FCN1, FER1L6, FGB, FGF21, FGFR4, FIBIN, FKBP5, FLRT3, FMO1, FMO2, FNDC5, FOSL1, FOXN1, FRAS1, FRMD5, FRZB, FSTL5, FUT1, FXYD7, GABRA1, GABRA5, GABRB3, GABRP, GADL1, GALNT15, GALNT6, GAS2L2, GDF10, GDF15, GHRH, GIMAP7, GJA10, GJB1, GJB3, GJB5, GJB6, GJC2, GJC3, GMPR, GNLY, GPAT2, GPC5, GPR15, GPR162, GPR20, GPR35, GPR39, GPR75, GPR82, GPRIN3, GPX2, GREB1L, GRIA1, GRIFIN, GRIN2C, GRIN2D, GRIN3B, GSDMA, GSG1, GSTA3, GTSF1, GUCA1A, GUCY1A2, HAS1, HCN1, HCRTR1, HECW1, HEPACAM, HHIP, HHLA2, HIF3A, HMGCS2, HNF4G, HOXA2, HOXD1, HOXD4, HPDL, HSD11B2, HSD17B14, HSF5, HSH2D, HSPA2, HSPA6, HSPB3, HSPB7, IFI44L, IGFBP1, IGSF9B, IKZF2, IKZF3, IL10, IL12RB2, IL19, IL1B, IL26, IL32, INHBA, INSC, IQCN, ISG15, ISG20, IZUMO1, JCHAIN, KANK4, KCND2, KCNJ11, KCNJ14, KCNJ15, KCNK1, KCNK2, KCNK9, KCNN4, KCTD16, KEL, KIAA1755, KIAA2012, KIF19, KIF1A, KLHDC7A, KLHL10, KLHL11, KLHL33, KLHL4, KLHL40, KLK10, KLK12, KLK13, KLK14, KLK9, KLRF1, KPRP, KRT20, KRT24, KRT3, KRT4, KRT7, KRT78, KRT79, KRT8, KRTDAP, KYNU, LACTBL1, LAG3, LCN2, LDHD, LEF1, LEPR, LGI1, LHCGR, LHX2, LIN7A, LIPE, LIPN, LMOD2, LOXHD1, LPO, LRAT, LRIT3, LRP1B, LRP2, LRRC14B, LRRC3B, LRRC4, LRRC4B, LRRC4C, LRRD1, LSAMP, LY6D, LY6E, LY6G6F, LYPD6B, MAB21L1, MAB21L3, MAP1LC3C, MAP7D2, MAPK10, MAPK4, MARCO, MASP1, MAT1A, MCEE, MCF2, MDH1B, ME1, MFSD2A, MGAT3, MGAT5B, MKRN2OS, MLPH, MLXIPL, MME, MMEL1, MMP9, MPZ, MS4A1, MT3, MTHFD1L, MUC1, MUC15, MUC20, MUC21, MUC4, MX2, MYBPC3, MYBPH, MYH15, MYL2, MYL4, MYO15A, MYOCD, MYPN, MZB1, NALF2, NAP1L5, NCCRP1, NCMAP, NCR1, NELL2, NEURL3, NFATC2, NFE2, NKAIN2, NLGN1, NMUR1, NPAS1, NPTX2, NR4A3, NRAP, NRCAM, NRIP3, OAS2, OLR1, OMG, OPALIN, OPCML, ORM1, OSBPL3, OSM, OTOR, OVCH1, P2RX2, PADI3, PAQR7, PAX8, PBX4, PCDH20, PCLO, PCSK1N, PDE6C, PDE9A, PDGFRL, PDK4, PGK2, PHF21B, PHOX2A, PHOX2B, PHYHIP, PIK3C2G, PIPOX, PITX2, PKHD1, PLA2G3, PLEKHH1, PLIN1, PLIN5, PLLP, PLP1, PM20D1, PNLIPRP3, PNMA5, POU4F1, PPIL6, PPM1J, PPP1R1B, PPP1R3A, PRDM6, PRF1, PRODH, PRPH2, PRSS23, PRSS27, PRSS35, PRSS37, PTCHD1, PTGDR2, PTPRH, PTPRT, PVALB, PVRIG, RAB33A, RAB37, RADIL, RAET1E, RASAL3, RBM24, RD3L, RETSAT, RFX2, RGS1, RGS13, RGS7, RHBDL3, RHOH, RIIAD1, RIMS1, RNASE12, RNF175, RNF183, RNF212B, RNF34, RRH, RSAD2, RUFY4, RYR2, S100A5, S100G, SACK1D, SALL4, SAMD14, SATB2, SAXO2, SCAND3, SCD, SCEL, SCIMP, SCML1, SCN4B, SCN7A, SCNN1G, SDS, SDSL, SEMA3E, SERPINB12, SERPINE1, SERPINI1, SFTA2, SGMS2, SH2D1A, SH2D2A, SH2D5, SH3GL2, SIGLEC15, SIT1, SIX1, SLAMF9, SLC11A1, SLC12A8, SLC13A5, SLC18A3, SLC1A1, SLC22A14, SLC22A8, SLC26A3, SLC27A2, SLC30A10, SLC35G2, SLC39A4, SLC44A4, SLC4A11, SLC4A4, SLC4A5, SLC51B, SLC5A7, SLC5A8, SLC6A12, SLC6A14, SLC6A17, SLC6A20, SLC7A11, SLC7A14, SLC7A5, SLC7A8, SLC9A5, SLCO5A1, SLITRK3, SLITRK6, SLMAP, SLPI, SMPD3, SMPDL3A, SMYD1, SORBS2, SPDYA, SPIN4, SPINK7, SPOCK2, SPSB4, SRCIN1, SRRM5, ST6GAL2, ST6GALNAC5, ST8SIA1, STAB2, STAR, STK32B, STXBP5L, SUCNR1, SUSD4, SYCP2, SYPL2, SYT12, SYT13, TAC1, TAFA1, TAFA4, TBC1D10C, TBX10, TBXAS1, TCAP, TCHH, TCN1, TERB1, TF, TFAP2C, THBS4, THRSP, TLL2, TMC4, TMC5, TMEM139, TMEM182, TMEM200A, TMEM212, TMEM229B, TMEM35B, TMEM44, TMIGD2, TMPRSS2, TNC, TNNT1, TPO, TRARG1, TREM1, TREM2, TRIB3, TRIM14, TRIM40, TRMT2B, TRPA1, TRPC3, TRPC6, TRPV6, TSPAN1, TTC23L, UGT2A1, UNC13C, UNC45B, UNC5CL, UNC93A, UPB1, UPK1B, USH1C, USH1G, USP44, VGLL3, VSIG2, VWA2, VWA3B, WFDC3, WFIKKN2, WIF1, WNT4, WNT7A, WNT9A, XKRX, ZAP70, ZBP1, ZBTB16, ZBTB25, ZFHX4, ZFP42, ZFR2, ZMYND10, ZNF467, ZNF483, ZNF536, ZNF683, ZPBP2
Column: Data_Sheet_2.xlsx-A-VS-CON-Unnamed_8

Paper: PMC7287295 (part 2 of 2)
